Source: Rummagene, which extracts columns of genes from supplementary tables. Genes are given as human symbols even where the study used another organism, and not in the table's order.

Genes (20): PKP3, CD44, LGALS7, SRSF3, RPL13, ITGAM, PRTN3, ITGB2, MMP9, MT2A, PLAUR, ALDH9A1, CR1, CRYGS, PDLIM1, C6orf132, CYRIB, EPS8L2, GNAI2, ANPEP
Column: 12884_2024_Article_7065.nxml-Table_3-Gene_Name

Paper: PMC11667922
